Paper: PMC8551636
Gene lists read by software from the paper's tables and supplementary files (Rummagene). Names were converted to human gene symbols, whatever the organism studied; row order is not kept.

Column: Table_2.XLSX-Riskdiff-gene
Caption: Click here for additional data file
Genes (164): ADAMTS8, ADGRG2, ADGRL2, ALDH3A1, AMBP, ANKLE1, AREG, ARHGAP29, ATP2A3, BMP3, BPIFB1, CACNA2D2, CACNG6, CAPS, CCDC188, CCDC60, CD3D, CDH6, CDHR4, CFAP73, CFD, CHL1, CIBAR2, CIMAP1B, CIMIP2B, CLDN16, CLDN6, CLDN9, CNGA4, CNTFR, COL8A2, COL9A1, COL9A3, COMP, COX4I2, CPXM2, CRTAC1, CTSE, CXCR3, CYP2B6, CYTL1, DIRAS3, DLGAP3, DLK1, DOK5, DRC5, DUSP9, DYNLT4, EGFL6, ERBB2, ERN2, FAM110B, FAM167A, GAL3ST3, GAMT, GAS2L2, GFRA1, GLDC, GP2, GPR173, GRB7, GRIK5, GRIN3B, GZMB, GZMH, GZMM, HIF3A, HMGA2, HOXA4, IGF2BP2, IGF2BP3, IL13RA2, IRS2, ITIH2, KCNJ12, KISS1R, KLK5, KLK6, KLK7, L1CAM, LGR6, LHX1, LIX1, LMO3, LRRC18, LRRC46, LRRN1, LRRN2, LRRTM1, LY6G6C, LYNX1, LYPD1, MAGEA4, MAP1LC3C, MS4A8, MSMB, MUC13, MUC15, MUC5AC, MUC5B, MYOZ1, NEFH, NKAIN4, NPTX2, NPY, OMG, PLA2G10, PLA2G2D, PLAC8, PLPPR3, PLXNA4, PNMA3, PNMT, PNOC, PROK2, PRSS1, PSCA, PTX3, RNF182, RNF212, RRAD, RSPO3, RSPO4, SCEL, SCGB1A1, SCGB1D4, SERPINA4, SERPINA6, SERPIND1, SFRP4, SFRP5, SLC23A1, SLC25A35, SLC26A7, SLC43A1, SOSTDC1, SPDEF, SPMIP6, SPON1, SSC4D, SST, SYNDIG1, SYT8, TCEAL5, TEKT4, TFF1, TMTC1, TNFRSF18, TP73, TPPP3, TRIM31, TRO, TTLL10, TUBA3E, TUBA4B, TUBB4A, UCHL1, UPK2, VGLL1, VWA5B2, WDR38, WNT10A, WNT7A, XAGE2
